Gene lists read by software from the paper's tables and supplementary files (Rummagene). Names were converted to human gene symbols, whatever the organism studied; row order is not kept.

Genes (2053): A1CF, AARS2, ABCA5, ABCA7, ABCB1, ABCC2, ABCC3, ABCC6, ABCD3, ABCD4, ABCG1, ABCG2, ABCG8, ABHD11, ABHD14B, ABHD15, ABHD17C, ABHD18, ABHD3, ABI3, ABRACL, ABT1, ACAA2, ACAD10, ACADS, ACAP1, ACBD4, ACE, ACIN1, ACOT11, ACOX1, ACP2, ACP5, ACSF3, ACSL5, ACSS1, ACSS2, ACTMAP, ACY1, ACY3, ADA2, ADAM19, ADAM28, ADAMDEC1, ADAMTS14, ADAT2, ADAT3, ADCK5, ADCY7, ADGRF1, ADGRG5, ADGRG7, ADPGK, ADTRP, AGAP9, AGMAT, AGMO, AGR2, AGR3, AIM2, AK2, AKAP19, AKAP8, AKAP9, AKNA, AKR1A1, AKR1B10, AKR1C3, AKR7A2, AKR7A3, ALDH16A1, ALDH18A1, ALDH1A1, ALDOB, ALG12, ALG6, ALPI, AMDHD2, AMIGO3, AMN, ANKHD1, ANKRD11, ANKRD44, ANKRD49, ANKRD55, ANKRD9, ANKS4B, ANKZF1, ANO10, ANO7, ANO9, ANPEP, ANXA13, ANXA2R, ANXA4, AOC1, AP1B1, AP1G1, AP1G2, AP1M2, AP1S3, AP4B1, AP5M1, AP5Z1, APH1A, APOA4, APOB, APOBEC1, APOBEC3D, APOL6, APPL2, AQP11, AREL1, ARF6, ARGLU1, ARHGAP17, ARHGAP25, ARHGAP27, ARHGAP30, ARHGAP45, ARHGAP9, ARHGEF1, ARHGEF16, ARHGEF18, ARHGEF38, ARID1A, ARL14, ARL4A, ARMC7, ARPC1B, ARPIN, ARRDC1, ARSA, ASAH2, ASB13, ASCL2, ASL, ASS1, ASTE1, ATF6B, ATG4B, ATG4D, ATM, ATOH1, ATP10B, ATP13A1, ATP1A1, ATP2A3, ATP2C2, ATP6V0A2, AUP1, B2M, B3GALT5, B3GNT3, B3GNT5, B3GNT6, B3GNT7, B3GNT8, B4GALT4, BACH2, BAIAP2L1, BAIAP2L2, BAK1, BANK1, BATF2, BAX, BAZ2A, BCL10, BCL2L11, BCL2L14, BCL2L15, BCO1, BDKRB2, BEND7, BEST2, BEST4, BIK, BIRC2, BIRC3, BKGD, BLK, BLNK, BLOC1S4, BMF, BMP2, BMP3, BMP4, BMP5, BNIP5, BORA, BORCS6, BPHL, BPNT1, BRI3BP, BRME1, BRMS1, BROX, BRPF3, BTD, BTN2A1, BTN3A1, BTN3A2, BTN3A3, BTNL2, BTNL3, BTNL8, BUD13, C11orf24, C11orf86, C17orf67, C19orf33, C1GALT1, C1QTNF12, C1orf115, C1orf174, C1orf210, C1orf226, C20orf202, C2CD2L, C2orf68, C3orf85, C5orf63, C6orf136, C6orf47, C9orf152, C9orf40, CA13, CACFD1, CACNA2D4, CALHM6, CALML4, CANT1, CAPN1, CAPN13, CAPN15, CAPN5, CAPN9, CARD10, CARD11, CARD16, CARD8, CARMIL1, CARMIL2, CASP1, CASP10, CASP2, CASP3, CASP5, CASP6, CASP7, CASP8, CBFA2T2, CBLC, CBR1, CC2D1A, CCDC125, CCDC14, CCDC142, CCDC152, CCDC186, CCDC68, CCDC88B, CCDC88C, CCDC97, CCL13, CCL19, CCL20, CCL21, CCL24, CCL25, CCL8, CCNL1, CCR4, CCR5, CCR6, CCR7, CCR9, CCRL2, CCS, CD101, CD160, CD163L1, CD164, CD180, CD19, CD1C, CD1D, CD2, CD209, CD22, CD247, CD27, CD28, CD2AP, CD37, CD3D, CD3E, CD3G, CD5, CD52, CD6, CD68, CD69, CD7, CD72, CD74, CD79A, CD79B, CD84, CD8A, CD8B, CD96, CDC14A, CDC42EP5, CDC42SE2, CDC50B, CDCA3, CDCA7, CDCP1, CDH1, CDH17, CDHR2, CDHR5, CDK10, CDK11A, CDK11B, CDK3, CDK5RAP3, CDKN2B, CDS1, CDX1, CDX2, CEACAM18, CEACAM21, CEBPG, CENPV, CEPT1, CER1, CERK, CERKL, CERS6, CES2, CES3, CFL1, CGN, CHCHD7, CHD2, CHDH, CHFR, CHKB, CHMP1A, CHMP4C, CHMP7, CHP1, CHP2, CHPT1, CHRM4, CHRNA7, CHST5, CIAO2A, CIB1, CIITA, CKMT1A, CLASRP, CLCA1, CLCN7, CLDN15, CLDN23, CLDN3, CLDN4, CLDN7, CLEC10A, CLEC2D, CLINT1, CLK2, CLN3, CLPTM1L, CLRN3, CLYBL, CMAS, CMBL, CMIP, CMTR2, CNDP2, CNGA1, CNNM3, CNOT1, CNOT11, CNOT6L, CNPPD1, CNPY3, CNR2, CNTRL, COASY, COG3, COMTD1, CORO1B, CORO2A, CORO7, COX19, COXFA4L3, CPA3, CPO, CPSF1, CPT1A, CPT2, CR2, CRACD, CRACR2A, CRB3, CREB3L3, CREBZF, CRLF3, CROT, CRTC2, CRYL1, CSK, CSNK1D, CTC1, CTLA4, CTNND1, CTPS1, CTSS, CTSZ, CUBN, CUL9, CXADR, CXCL13, CXCR4, CXCR5, CXCR6, CYB561D1, CYB561D2, CYBA, CYBC1, CYP27A1, CYP2C18, CYP2C19, CYP2J2, CYP2R1, CYP2S1, CYP3A4, CYP3A5, CYP4F11, CYP4F12, CYP4F2, CYTH1, DAB1, DAPP1, DAZAP2, DBNL, DCAF11, DCAF15, DCAF7, DCBLD1, DCK, DCLRE1C, DDC, DDTL, DDX11, DDX23, DDX39B, DDX60L, DECR2, DEF6, DEFA5, DEFA6, DEFB131A, DEGS2, DENND1B, DENND1C, DENND2D, DEPDC5, DEPDC7, DERA, DERL1, DERL3, DEXI, DGAT1, DGKA, DGKQ, DHDH, DHRS1, DHRS4, DHRS7, DHX16, DHX38, DIDO1, DLL1, DMAP1, DMBT1, DNAAF2, DNAH1, DNAJC22, DNASE1, DNHD1, DNM2, DNMBP, DNPEP, DNPH1, DOCK2, DOCK5, DOCK8, DOK4, DOLPP1, DOT1L, DPAGT1, DPEP1, DPEP2, DPP3, DPP4, DPP9, DQX1, DRAM2, DSG2, DTX3L, DUS1L, DUS3L, DYNLT1, DYRK2, E2F4, EAPP, EDC4, EDEM1, EDEM2, EDF1, EDN2, EDN3, EEIG1, EFHD2, EFL1, EFNA2, EFNA4, EIF1AD, EIF4EBP3, EIF6, ELF1, ELF3, ELL3, ELMO3, ELMOD2, EMB, EML4, ENGASE, ENPEP, ENPP3, ENPP7, ENTPD4, ENTPD5, ENTPD7, ENTPD8, EPB41L4B, EPCAM, EPHA10, EPHB2, EPHX2, EPS8L2, EPS8L3, EPSTI1, ERAP1, ERAP2, ERBB2, ERBB3, ERCC5, ERICH4, ERN2, ERP29, ERVFRD-1, ESCO2, ESPN, ESPNL, ESRRA, ETHE1, ETNK1, ETV7, EWSR1, EXO5, EXOC3L4, EZR, F11R, F2RL1, FAABTP, FABP1, FABP2, FABP6, FADS6, FAHD1, FAM111A, FAM151A, FAM177B, FAM193B, FAM24B, FAM3B, FAM3C, FAM3D, FAM76B, FAM78A, FANCD2, FANCF, FAR2, FARP2, FASTK, FASTKD1, FASTKD3, FAT1, FBP1, FBRSL1, FBXL12, FBXL6, FBXO48, FCGR2B, FCGRT, FCHSD1, FCMR, FCRL1, FCRL2, FCRL3, FCRL4, FCRL5, FCRLA, FCSK, FER1L6, FEV, FGD2, FGD6, FGF19, FGFR4, FHIP1B, FKBP11, FLAD1, FLNB, FLVCR1, FLVCR2, FMO1, FMO4, FNBP4, FOXA3, FOXH1, FREM1, FRK, FRMD8, FRYL, FSAF1, FUCA1, FUCA2, FUOM, FUT2, FUT3, FUT4, FUT6, FYRD1, FZD5, GABRR2, GAK, GALE, GALM, GALNS, GALNT12, GALNT3, GALNT4, GALNT6, GALNT7, GALNT8, GALR2, GALT, GAPT, GATA5, GBA2, GBF1, GBP3, GBP5, GCC2, GCG, GCH1, GCHFR, GCLC, GCNT1, GCNT2, GCNT3, GCNT4, GDA, GDAP2, GDI2, GDPGP1, GEMIN7, GEN1, GFER, GFI1, GFUS, GGA2, GGA3, GGT1, GGT6, GIMAP2, GIMAP5, GIMAP6, GIMAP7, GIMD1, GIP, GIPC2, GLI4, GLOD4, GLP2R, GLYCTK, GMDS, GMIP, GMPPA, GMPPB, GNA11, GNAT3, GOLGA1, GOLIM4, GOLT1A, GORASP1, GOSR2, GP1BA, GP5, GPA33, GPBP1L1, GPHRA, GPHRB, GPR108, GPR132, GPR152, GPR153, GPR160, GPR171, GPR18, GPR183, GPR20, GPR25, GPR31, GPR35, GPR39, GPR55, GPR65, GPRIN2, GPX2, GRAMD1C, GRAMD4, GRAP, GRAP2, GRAPL, GREM2, GRK2, GRK6, GRTP1, GSAP, GSDMB, GSDMD, GSDME, GSKIP, GSR, GSS, GSTA1, GSTA2, GSTK1, GSTM4, GTF3C2, GUCA2A, GUCA2B, GUCD1, GUCY2C, GUSB, GZMK, HACL1, HACL2, HAPLN4, HASPIN, HAUS8, HDAC1, HDAC10, HDGF, HDHD3, HEATR5B, HEBP1, HECA, HECTD3, HEPACAM2, HEXD, HEXIM1, HGS, HHLA2, HIP1R, HKDC1, HLA-A, HLA-B, HLA-C, HLA-DMA, HLA-DMB, HLA-DOA, HLA-DOB, HLA-DPB1, HLA-DRA, HLA-DRB1, HLA-F, HMCN2, HNF1A, HNF4A, HNF4G, HNRNPAB, HNRNPD, HNRNPF, HNRNPH1, HOOK1, HOOK2, HOXA1, HOXA2, HOXA3, HOXA6, HOXA7, HOXA9, HOXB3, HOXB5, HOXB6, HOXB7, HOXB9, HOXD1, HPDL, HPGD, HPGDS, HPS1, HPS3, HSD11B2, HSD17B11, HSD17B2, HSD3B1, HSH2D, HTATIP2, HTR1D, HTR3A, HTR3E, HTR4, HYKK, ICOS, IDH1, IFI35, IFNE, IFNLR1, IGFLR1, IGLL5, IGSF23, IGSF9, IHH, IKBKB, IKZF1, IKZF3, IL10RA, IL10RB, IL12RB1, IL15, IL16, IL17A, IL17RE, IL17REL, IL18BP, IL2, IL22, IL22RA1, IL22RA2, IL24, IL26, IL27RA, IL2RA, IL32, IL7, IL7R, IMPA1, INAVA, INO80D, INO80E, INPP5D, INTS14, IPMK, IQGAP2, IQGAP3, IRAK4, IRF1, IRF3, IRF8, IRGM, ISG20, IST1, ISX, ITGAE, ITGAL, ITGB7, ITK, ITLN2, ITPR3, JADE2, JCHAIN, JOSD1, KBTBD8, KCNA3, KCNE3, KCNH6, KCNJ13, KCNK5, KCNN4, KCTD5, KDF1, KDM2A, KDM2B, KDM8, KHDC4, KHK, KHNYN, KIAA2013, KIF16B, KLC4, KLF5, KLHDC7B, KLHL36, KLHL6, KLRB1, KLRC1, KLRC4, KLRK1, KNTC1, KRI1, KRT12, KRT18, KRT19, KRT20, KRT8, KRTCAP3, LAG3, LAMB3, LARP4B, LASP1, LAT, LAX1, LBX2, LCK, LCLAT1, LCOR, LCORL, LCP2, LCT, LEF1, LENG8, LGALS2, LGALS3, LGALS3BP, LGALS4, LGALS9, LGALS9C, LGR4, LHFPL2, LIG1, LIMD2, LINS1, LIPA, LLGL2, LMF2, LNX2, LOC124900286, LPAR5, LPCAT3, LPGAT1, LPIN2, LPIN3, LRATD1, LRBA, LRCH4, LRP5, LRRC1, LRRC19, LRRC28, LRRC31, LRRC66, LRRC75A, LRRC8D, LRRK1, LSM7, LSM8, LSR, LTB, LTK, LTO1, LUZP1, LY86, LY9, LYPLA2, MACC1, MACROH2A1, MAD2L1BP, MADCAM1, MAEA, MAF, MAGI3, MALL, MALRD1, MAN2B1, MAP3K1, MAP3K11, MAP3K2, MAP3K21, MAP4K1, MAP4K2, MAPK13, MAPK6, MAPKAPK5, MARCHF1, MARCHF6, MARCHF8, MARK2, MARVELD2, MARVELD3, MAT2B, MBD4, MBOAT1, MBOAT4, MCM5, MCM7, MDK, MDM4, ME2, MEAK7, MED11, MED15, MED18, MED23, MELTF, MEP1A, MEP1B, METTL17, METTL25B, METTL4, MFNG, MFSD2A, MFSD8, MGAM, MGAM2, MGAT2, MGAT4A, MGAT4B, MGAT5, MGST2, MIA2, MICAL1, MICALL2, MICB, MIER3, MIGA2, MIS12, MIS18BP1, MISP, MITD1, MKRN2OS, MLN, MLX, MLXIPL, MMEL1, MMP15, MNX1, MOB1A, MOB3B, MOCOS, MOGAT2, MOGAT3, MOGS, MON1B, MOV10, MPDU1, MPEG1, MPI, MPND, MPPE1, MPST, MRGPRX4, MRI1, MRNIP, MRPL53, MS4A1, MS4A10, MS4A18, MS4A4E, MS4A8, MSH5, MSL2, MST1R, MTARC2, MTG1, MTIF2, MTMR11, MTO1, MTRF1, MTTP, MUC13, MUC17, MUC2, MUC3A, MUS81, MUSK, MVP, MXD3, MYH14, MYL12B, MYL5, MYO15B, MYO1A, MYO1E, MYO5B, MYO6, MYO7B, MYRFL, MYSM1, NAA40, NAA60, NAAA, NAALADL1, NABP1, NADSYN1, NAGA, NAGS, NAPRT, NAT1, NAT2, NBPF4, NBPF6, NCBP3, NCK2, NCKAP1L, NCLN, NCSTN, NDOR1, NEK3, NEK8, NEO1, NEUROG3, NFATC2, NFATC2IP, NFE2L3, NHEJ1, NHERF1, NHERF4, NHSL1, NHSL3, NIBAN3, NIT1, NKTR, NKX2-3, NLRC5, NLRP6, NLRP9, NMI, NOL4L, NOS2, NOTO, NOXA1, NPIPB15, NPIPB4, NPIPB5, NPY4R, NR1H4, NR1I2, NR2F6, NR3C2, NR5A2, NRARP, NRDE2, NSMCE4A, NSUN3, NSUN5, NT5C, NTS, NUB1, NUDT16, NUDT22, NUGGC, NUP210, NUP43, NXPE2, OAT, OCEL1, OCIAD2, ODF2L, OGFOD2, OGG1, OIT3, OLFM4, OMP, OR10G2, OR13A1, OR2A7, OR52N4, OR56B1, ORAI2, ORC2, ORMDL1, OSBPL3, OSBPL7, OSGIN1, OTULINL, OXER1, OXLD1, OXNAD1, P2RX4, P2RX5, P2RY14, PAFAH2, PAG1, PAN3, PANK3, PAPSS2, PAQR8, PARP10, PARP12, PARP14, PARP15, PARP3, PARP4, PARP8, PARVG, PATL2, PAX4, PAX5, PBLD, PCED1B, PCF11, PCGF3, PCK1, PCK2, PCNX3, PCSK5, PCYT1A, PDCD1, PDCD4, PDCD6IP, PDE7A, PDE9A, PDSS1, PDXDC1, PDZK1, PEPD, PEX26, PFKFB2, PFKFB4, PFKL, PGAP3, PGAP6, PGBD2, PGCKA1, PGGHG, PGPEP1, PHETA1, PHF12, PHGR1, PHLPP2, PHYKPL, PI4K2B, PIGO, PIGR, PIGS, PIK3C2B, PIK3CG, PIK3IP1, PIK3R5, PIP4P1, PITPNA, PIWIL4, PKLR, PKN2, PLA2G10, PLA2G12B, PLA2G2A, PLA2G2D, PLAAT2, PLAAT4, PLAC8, PLAG1, PLAGL2, PLB1, PLCB2, PLCB3, PLCG2, PLCXD2, PLD1, PLD4, PLEK2, PLEKHA7, PLEKHF2, PLEKHG6, PLEKHG7, PLEKHJ1, PLEKHS1, PLGRKT, PLPP2, PLPP5, PLPP6, PLS1, PMM2, PNN, POC1B, POGLUT1, POLD1, POLD3, POLD4, POLG, POLG2, POLM, POLR1H, POLR2H, POM121, POR, POU2AF1, POU2AF3, POU2F2, POU5F1, PPA2, PPARA, PPARGC1B, PPCS, PPFIBP2, PPIL2, PPP1CA, PPP1CC, PPP1R14D, PPP1R16A, PPP2R5D, PPP4C, PPP4R3A, PPP6R1, PPWD1, PRAP1, PRDM1, PRDM15, PRDM4, PRELID1, PRELID2, PRELID3B, PREP, PRKAB1, PRKCD, PRKCSH, PRKD2, PRKG2, PRODH, PROM1, PROSER1, PRP4K, PRPF38B, PRR13, PRR14L, PRR15, PRR15L, PRR5, PRSS12, PRSS16, PRSS36, PRSS8, PRXL2B, PSD4, PSEN1, PSMB10, PSMB8, PSMB9, PSME1, PSME2, PTBP1, PTGDR2, PTGER2, PTGER4, PTGR1, PTPN18, PTPN22, PTPN6, PTPN7, PTPRCAP, PTPRF, PTPRH, PTPRJ, PTPRK, PUS10, PXMP2, PYCARD, PYHIN1, PYM1, PYROXD1, PYY, QARS1, QNG1, QRICH1, QRSL1, R3HDML, RAB11FIP1, RAB17, RAB19, RAB20, RAB8A, RABEP2, RAD9A, RAG1, RALGAPB, RALGPS1, RALGPS2, RARS1, RARS2, RASAL3, RASGRP2, RASSF6, RASSF7, RAVER1, RAVER2, RBAK, RBBP8NL, RBCK1, RBKS, RBM15, RBM17, RBM26, RBM33, RBM39, RBM47, RBP2, RCSD1, RD3, REELD1, REEP6, REG1A, REG1B, REG3A, REG4, RELB, REP15, REPIN1, RER1, RESF1, RETNLB, RETSAT, RFX5, RFX6, RGP1, RGS13, RHBDF2, RHOF, RHOH, RHOT2, RHPN2, RIGI, RIOK3, RIPK1, RIPK3, RMC1, RNASE6, RNASEK, RNASEL, RNASET2, RNF103, RNF121, RNF125, RNF166, RNF186, RNF19A, RNF213, RNF43, RNF44, RNPEP, RNPEPL1, RPIA, RPS26, RPS29, RPS6KA1, RRBP1, RREB1, RSRP1, RTCB, RTP4, RUBCNL, RUNX2, RUNX3, RXFP4, S100Z, SACK1E, SAMD9, SAP25, SAT2, SCAF4, SCAMP2, SCIN, SCML4, SCP2, SDCBP2, SDF4, SEC13, SEC16B, SEC24C, SECISBP2, SECTM1, SEL1L3, SELENOI, SELENOP, SELENOS, SEMA4G, SEMA6D, SEPHS2, SEPSECS, SEPTIN1, SEPTIN9, SERINC2, SERPINB6, SETD4, SF3B1, SF3B4, SFI1, SFXN3, SGK1, SGK2, SGPL1, SH2B1, SH2D3A, SH2D6, SH2D7, SH3BP1, SH3BP5L, SHBG, SHFL, SHISAL2A, SHLD1, SHLD2, SHLD3, SHPK, SHROOM3, SI, SIDT1, SIDT2, SIGIRR, SIGLEC10, SIGLEC12, SIGLEC6, SIGLEC8, SINHCAF, SIPA1, SIPA1L3, SIRPG, SIRT6, SIRT7, SIT1, SKIC2, SLAMF6, SLAMF8, SLC10A2, SLC12A2, SLC12A7, SLC13A1, SLC13A2, SLC15A1, SLC16A13, SLC16A5, SLC17A4, SLC17A8, SLC1A1, SLC20A1, SLC22A23, SLC22A5, SLC23A1, SLC23A3, SLC25A1, SLC25A13, SLC25A15, SLC25A16, SLC25A20, SLC25A24, SLC25A34, SLC25A45, SLC26A1, SLC26A6, SLC27A4, SLC28A1, SLC28A2, SLC2A2, SLC2A5, SLC2A7, SLC2A9, SLC30A4, SLC31A1, SLC34A3, SLC35A3, SLC35B1, SLC35B3, SLC35C1, SLC35D1, SLC35D2, SLC35E2B, SLC35G1, SLC36A1, SLC37A1, SLC37A4, SLC39A4, SLC39A5, SLC39A9, SLC3A1, SLC41A2, SLC44A3, SLC44A4, SLC46A3, SLC4A7, SLC50A1, SLC51A, SLC51B, SLC52A1, SLC52A2, SLC52A3, SLC5A1, SLC5A12, SLC5A4, SLC5A9, SLC60A2, SLC66A1, SLC67A1, SLC67A2, SLC6A19, SLC6A20, SLC6A6, SLC7A7, SLC7A9, SLC9A3, SLCO2B1, SLFN12L, SLFN14, SLX1A, SLX1B, SMAP2, SMARCD1, SMC6, SMCHD1, SMCO4, SMIM22, SMIM24, SMIM31, SMIM32, SMIM5, SMLR1, SMPD3, SMPDL3A, SMPDL3B, SMYD4, SNAI3, SNAP23, SNRNP200, SNRPA1, SNX20, SOAT2, SOCS1, SOCS6, SOWAHB, SOX6, SP100, SP110, SP140, SP140L, SP2, SP6, SPG11, SPG7, SPHK2, SPIB, SPINK4, SPINT1, SPINT2, SPIRE2, SPNS3, SPPL2A, SRC, SRCAP, SREK1, SRRM2, SRSF11, SRSF2, SRSF6, SRSF7, SSUH2, ST14, ST6GALNAC1, STAMBPL1, STAP1, STAP2, STARD4, STARD5, STAT6, STIM2, STK17A, STK17B, STK38, STK4, STRADB, STRBP, STRIP1, STX19, STX4, STX7, STXBP2, STXBP5, STYK1, SUCLG1, SUCLG2, SUCO, SULT1A1, SULT1A2, SULT1A3, SULT1A4, SULT1B1, SULT1C3, SULT1E1, SUSD6, SWSAP1, SYK, SYTL3, SYVN1, SZT2, TAF1C, TAGAP, TAP1, TAP2, TAPBP, TAPBPL, TAS1R3, TAS2R38, TBC1D10C, TBC1D22A, TBC1D8, TBCC, TBX10, TCF3, TCF7, TCIRG1, TCN2, TDG, TDP2, TENT2, TEP1, TEPSIN, TERT, TFEC, TFF3, TFG, TGOLN2, THEMIS, THOC6, TIA1, TIAL1, TIAM2, TIFAB, TIGD2, TIGD3, TIGIT, TIMCC, TIMELESS, TINAG, TIRAP, TJP3, TKFC, TLCD2, TLDC2, TLE3, TLR10, TLR3, TLR6, TLR9, TLX2, TM4SF20, TM4SF4, TM4SF5, TM6SF2, TM9SF2, TM9SF3, TMBIM6, TMC4, TMC5, TMC6, TMC8, TMCO1, TMED4, TMEM102, TMEM106C, TMEM131, TMEM139, TMEM150B, TMEM156, TMEM168, TMEM170A, TMEM171, TMEM176A, TMEM176B, TMEM177, TMEM179B, TMEM184A, TMEM220, TMEM236, TMEM238, TMEM25, TMEM252, TMEM253, TMEM256, TMEM259, TMEM273, TMEM37, TMEM41A, TMEM41B, TMEM45B, TMEM51, TMEM53, TMEM54, TMEM62, TMEM74B, TMEM82, TMEM87B, TMEM92, TMEM98, TMIGD1, TMIGD2, TMPO, TMPPE, TMPRSS15, TMPRSS2, TMPRSS4, TMT1B, TMUB1, TNFAIP8, TNFRSF10A, TNFRSF10B, TNFRSF11A, TNFRSF13C, TNFRSF14, TNFSF15, TNFSF8, TNIP1, TNIP2, TNK1, TNRC6B, TOE1, TOM1L1, TONSL, TOP1, TOP3B, TOP6BL, TOR1AIP2, TOR2A, TOR3A, TOR4A, TOX, TOX3, TP53I13, TP53I3, TP53INP1, TPH1, TPK1, TPRN, TPSAB1, TPSD1, TPSG1, TRABD, TRABD2A, TRADD, TRAF3, TRAF3IP3, TRAF4, TRAF5, TRAF7, TRAPPC10, TRAPPC14, TRAT1, TREH, TRIM10, TRIM14, TRIM15, TRIM21, TRIM22, TRIM26, TRIM31, TRIM34, TRIM38, TRIM40, TRMO, TRPA1, TRPM4, TRPM5, TRPM6, TRPV1, TSEN54, TSLIG1, TSPAN1, TSPAN12, TSPAN3, TSPAN8, TST, TTC13, TTC22, TTC24, TTC31, TTC38, TTC39B, TUBAL3, TXK, TXNDC5, TYK2, TYW5, U2AF2, UBA7, UBALD2, UBASH3A, UBD, UBR2, UBXN4, UCN3, UCP2, UGDH, UGT2A3, UGT2B15, UGT2B17, ULK3, UNC5CL, UNC93B1, URAD, URGCP, USF1, USH1C, USP43, USPL1, UTP3, UTS2B, VAMP8, VAV1, VAV2, VCPKMT, VDR, VHL, VIL1, VILL, VMAC, VNN1, VOPP1, VPREB1, VPREB3, VPS13A, VPS16, VPS25, VPS26C, VPS28, VPS36, VPS52, VSIG10, VTI1A, VWA5A, WASHC2C, WDFY4, WDR55, WDR5B, WDR81, WNK4, WRAP73, XDH, XKR6, XKR9, XPNPEP1, XRCC3, XRN1, XYLB, YDJC, YJU2B, ZAP70, ZBED4, ZBED5, ZBP1, ZBTB14, ZBTB24, ZBTB39, ZBTB40, ZBTB6, ZBTB7B, ZC3H12D, ZC3H3, ZC3HAV1, ZCCHC10, ZDHHC12, ZDHHC6, ZDHHC7, ZFAND2B, ZFC3H1, ZFP3, ZFP36L2, ZFYVE19, ZFYVE27, ZG16, ZGRF1, ZMYM6, ZNF101, ZNF107, ZNF12, ZNF124, ZNF169, ZNF180, ZNF195, ZNF212, ZNF215, ZNF223, ZNF224, ZNF235, ZNF266, ZNF276, ZNF292, ZNF296, ZNF3, ZNF317, ZNF326, ZNF335, ZNF33A, ZNF384, ZNF394, ZNF439, ZNF440, ZNF468, ZNF480, ZNF513, ZNF548, ZNF550, ZNF552, ZNF564, ZNF587, ZNF587B, ZNF589, ZNF600, ZNF655, ZNF687, ZNF700, ZNF701, ZNF763, ZNF764, ZNF780A, ZNF782, ZNF784, ZNF789, ZNF799, ZNF80, ZNF808, ZNF813, ZNF823, ZNF830, ZNF831, ZNF845, ZNF852, ZNF860, ZNF91, ZNF92, ZNRF2, ZSCAN16, ZSCAN29, ZSWIM1, ZSWIM3, ZSWIM5, ZZEF1
Column: 41467_2020_20087_MOESM11_ESM.xlsx-Supplementary_Data_8B-FinucaneSEG_Small_Intestine_Terminal_Ileum
Caption: S-LDSC. We determined that the non-coding annotations retained the bulk of the overall signals (**8**)  Supplementary Dataset 8

Genes (1681): AAAS, AAGAB, ABCA5, ABCA7, ABCB8, ABCB9, ABCC10, ABCC8, ABHD10, ABHD14A, ABHD15, ABHD16A, ABHD6, ACAD10, ACAD11, ACADVL, ACD, ACOT11, ACOT7, ACP6, ACTR3C, ACYP1, ADAM28, ADAMTS13, ADCK1, ADGRB3, ADGRD2, AEN, AGAP6, AGAP9, AGBL4, AGO3, AHI1, AIM2, AK7, AK9, AKAP8L, AKAP9, AKR1A1, ALDH18A1, ALDH1A1, ALDH1A2, ALG2, ALK, ALX1, ALX3, AMH, AMIGO3, AMPD2, AMPD3, AMPH, AMT, ANKH, ANKK1, ANKRD13D, ANKRD26, ANKRD33, ANKRD42, ANKRD54, ANKS3, ANTKMT, AP1G2, AP1M2, AP3B1, AP3B2, AP3D1, AP4B1, AP4M1, APEH, APOL2, APOL4, ARC, ARFGAP1, ARFIP2, ARG2, ARHGAP33, ARHGEF16, ARHGEF3, ARHGEF38, ARL1, ARL14EPL, ARL3, ARL6, ARMC12, ARMC2, ARMH1, ARRDC1, ARSA, ARSG, ARTN, ASAH2B, ASB4, ASCL1, ASIC3, ASIC4, ASIC5, ASPDH, ASPSCR1, ATAD3A, ATAD3B, ATAT1, ATCAY, ATG13, ATG9B, ATM, ATN1, ATP11A, ATP13A2, ATP5F1E, ATP6V0B, ATP6V0D1, ATP6V0E1, ATP6V1C2, ATP6V1G1, ATP8A2, ATXN2L, ATXN7L2, AVPR1B, B3GAT3, B3GNT9, B4GALNT3, B4GALT3, B4GALT4, B4GALT7, B9D1, BAIAP3, BBOF1, BBS12, BBS4, BBS5, BBS9, BEGAIN, BEND5, BET1, BET1L, BICDL1, BLCAP, BLTP1, BMP5, BPIFA1, BPIFB3, BPIFB4, BRD8, BRF1, BSCL2, BSND, BTBD19, C10orf67, C11orf16, C11orf52, C12orf57, C14orf39, C16orf46, C17orf107, C19orf18, C19orf44, C19orf73, C19orf81, C1QTNF8, C1orf122, C1orf226, C1orf53, C20orf96, C21orf58, C22orf15, C2CD2L, C2CD3, C2CD4A, C2orf15, C2orf66, C4orf33, C5AR1, C5orf63, C6orf118, C6orf163, C8orf76, CA8, CABCOCO1, CACFD1, CACNA1D, CACNA1H, CACNB2, CADPS, CALY, CAMK2N2, CAPS2, CAPSL, CARMIL3, CASD1, CASP9, CATSPER2, CBARP, CBX4, CBX5, CBX8, CC2D1B, CCDC122, CCDC125, CCDC148, CCDC154, CCDC159, CCDC181, CCDC183, CCDC188, CCDC191, CCDC24, CCDC28B, CCDC30, CCDC40, CCDC57, CCDC61, CCDC66, CCDC74A, CCDC74B, CCDC8, CCDC81, CCDC93, CCL26, CCNO, CCR10, CD79B, CD8B, CDC50B, CDCA3, CDH12, CDH18, CDK10, CDK20, CDK3, CDK5R2, CDK5RAP3, CDK9, CDKL4, CDKN2A, CDRT4, CEACAM16, CECR2, CELF3, CELF6, CELSR1, CELSR3, CENPS, CENPV, CEP126, CEP164, CEP41, CERK, CES4A, CFAP119, CFAP144, CFAP161, CFAP20, CFAP251, CFAP298, CFAP36, CFAP410, CFAP418, CFAP43, CFAP44, CFAP54, CFAP65, CFAP69, CFAP70, CFAP91, CFAP95, CFAP96, CFAP99, CFC1, CFC1B, CGA, CGB1, CGB2, CGB3, CGB5, CGB7, CGB8, CHCHD5, CHCHD7, CHD5, CHGA, CHGB, CHID1, CHKB, CHLSN, CHMP4C, CHPF, CHPF2, CHRNE, CHST8, CIBAR2, CIMAP3, CIMIP5, CIRBP, CLASRP, CLBA1, CLCNKA, CLDN12, CLDN25, CLDN9, CLHC1, CLK2, CLNK, CLUL1, CMIP, CNGA3, CNOT3, CNOT9, CNPY2, CNPY4, CNR1, CNTN3, COG1, COG3, COG6, COG7, COL11A2, COL22A1, COL25A1, COL28A1, COL2A1, COL4A3, COL4A4, COL6A6, COL9A2, COPB2, COPE, COPG1, COPS7B, COPZ1, COQ4, COQ8B, COX17, COX7A2L, CPEB1, CPLANE2, CPNE7, CPSF1, CPSF7, CPT1C, CREBL2, CRELD1, CRELD2, CRHR1, CRHR2, CRMP1, CRYBA2, CRYBB2, CSH1, CSH2, CSHL1, CSRNP3, CSTF3, CSTPP1, CTBP1, CTXN3, CUL7, CUTA, CXXC4, CYB561, CYB5D1, CYB5D2, CYB5R5, D2HGDH, DAP, DAPK1, DBX1, DCAF16, DCAKD, DCBLD1, DCDC1, DCTN3, DDX17, DDX25, DDX5, DEDD2, DEFB135, DENND2A, DENND6B, DFFB, DGKE, DGUOK, DHDH, DHPS, DHX40, DIABLO, DIO2, DIRAS3, DISP3, DKK4, DLEC1, DLG5, DLGAP2, DLK1, DLL3, DMAP1, DMBX1, DMRTA2, DMXL2, DNAAF11, DNAAF5, DNAH14, DNAH5, DNAH6, DNAH7, DNAI1, DNAI7, DNAJB9, DNAJC12, DNAJC30, DNAL4, DNALI1, DNASE1, DNMT3A, DNTT, DOK7, DOP1A, DPCD, DPH1, DPM3, DPP7, DPPA4, DPY19L3, DRC11, DRC12, DRC3, DRC4, DRD2, DRD4, DRG2, DSCAM, DSCAML1, DTD1, DTX3, DUSP18, DUSP26, DUSP8, DVL2, DXO, DYNC2H1, DYNC2LI1, DZANK1, DZIP3, EBNA1BP2, ECE2, ECEL1, EDEM2, EDN3, EEIG1, EFCAB12, EFHC1, EFNA5, EID2B, EIF2AK4, EIPR1, ELAC1, ELAPOR1, ELMO3, ELMOD1, ELP1, EMC10, EMC9, EME2, EML5, EML6, ENKD1, ENKUR, ENO4, ENOSF1, ENPP1, ENPP5, ENTPD6, ENTPD8, EPCIP, EPHA10, EPHA8, EPHX2, ERC2, ERLEC1, ERMAP, ERN1, ERP29, ESPN, ESPNL, ETV4, ETV5, EVL, EXD3, EXOC3, EXOC7, EYA1, FAAP20, FAM120AOS, FAM131A, FAM153A, FAM161A, FAM163A, FAM167A, FAM167B, FAM169A, FAM171A2, FAM174A, FAM174B, FAM184A, FAM219B, FAM222A, FAM227A, FAM227B, FAM228B, FAM24B, FAM47E, FAM53A, FAM86B1, FAM86B2, FAM90A1, FANCF, FANCL, FASTK, FBF1, FBLL1, FBLN7, FBRS, FBRSL1, FBXL15, FBXL2, FBXL8, FBXO10, FBXO15, FBXO16, FBXO2, FBXO33, FBXW8, FCHSD1, FCSK, FEV, FFAR4, FHIP2B, FICD, FKBP10, FKBP11, FKBP14, FKBP2, FKRP, FLVCR1, FMN1, FNDC3A, FNDC9, FOCAD, FOXI2, FOXK1, FOXL2, FOXL2NB, FOXO6, FSHB, FSIP1, FYB2, FZD9, FZR1, G6PC3, GAA, GABARAP, GABRB1, GABRB3, GABRG3, GAL, GALNS, GALNT14, GALR1, GBA1, GBF1, GCK, GDAP1, GDPGP1, GEMIN7, GET4, GFPT1, GGT7, GH1, GH2, GHRHR, GHSR, GIGYF1, GJB7, GJD2, GLB1L2, GLS2, GLT8D1, GMPPA, GMPPB, GNAS, GNAZ, GNB3, GNG4, GNG8, GNRHR, GOLGA2, GOLGA3, GOLGA8N, GOLGA8R, GOLGB1, GOLT1A, GON7, GORASP2, GOSR2, GPHA2, GPR135, GPR148, GPR149, GPR153, GPR180, GPR19, GPR3, GPR61, GPR68, GPRIN1, GPX7, GRAMD1C, GRID2IP, GRIN3B, GRIP1, GRM6, GSAP, GSE1, GSTO2, GTF2H4, GTF2IRD1, GTF3C1, GVQW3, H2BC15, HARS1, HAX1, HCN3, HCRTR1, HDAC10, HEMK1, HEPACAM2, HES6, HEXD, HFM1, HLA-G, HLCS, HM13, HMGCLL1, HMGN2, HMGN3, HOOK1, HOOK2, HRK, HSD17B7, HSDL1, HSF4, HSPA13, HTN3, HTR1F, HYDIN, HYOU1, IBSP, ICA1L, IER3IP1, IFI6, IFNE, IFNLR1, IFT140, IFT172, IFT20, IFT22, IFT27, IFT43, IFT46, IFT56, IFT74, IFT80, IFT81, IFT88, IGDCC3, IGFL4, IGSF22, IKZF4, IL11, IL17RC, IL4, IL5RA, ILDR1, INA, ING2, ING5, INO80B, INSM1, INTS3, INTS9, INTU, IP6K2, IQCC, IQCE, IQCH, IQCJ, IQCK, IRAK1BP1, IRF2BP1, IRGQ, ISL2, JAG2, JAKMIP3, JKAMP, JMJD4, JTB, KATNIP, KBTBD3, KCNB2, KCNH2, KCNH3, KCNH5, KCNH6, KCNH8, KCNJ5, KCNJ6, KCNN2, KDF1, KDM1A, KDM4E, KHDC1, KHDC4, KIAA0319L, KIAA2012, KISS1R, KLHDC7B, KLHL17, KLHL29, KMT5C, KNCN, KNDC1, KPTN, KRABD3, KRT18, KRT40, KRTAP5-1, KRTCAP3, KSR2, KY, L3MBTL1, L3MBTL2, LAIR2, LAMC3, LARGE2, LCN9, LGALS3BP, LHB, LHFPL4, LHFPL5, LHX3, LHX4, LIG4, LIN37, LIN7B, LMAN1, LMAN2L, LMBR1L, LMF2, LMLN, LMNTD2, LMX1A, LONRF2, LRBA, LRCH4, LRFN3, LRP2BP, LRPAP1, LRRC10B, LRRC34, LRRC37A3, LRRC42, LRRC43, LRRC49, LRRC56, LRRC61, LRRC66, LRRC9, LRRN2, LRRTM3, LSM7, LUC7L, LYPD1, LYRM4, LYSMD2, LZTFL1, LZTR1, M1AP, MACROH2A2, MADD, MAEA, MAGEF1, MAGEL2, MAGOHB, MAMDC4, MAML3, MAN1C1, MAN2C1, MANEAL, MANSC4, MAP6, MAP9, MAPK13, MAPK8IP1, MAPK8IP3, MAPRE3, MARCHF4, MARCHF9, MATCAP1, MATN1, MBD1, MBD6, MBTPS1, MC1R, MCEE, MCOLN1, MCOLN3, MCTP2, MDH1B, MDK, MDP1, ME3, MEAF6, MED12L, MED24, MED31, MED8, MEI4, MFSD11, MFSD6, MFSD6L, MGAT4C, MIA, MIB2, MIDN, MKS1, MKX, MMP13, MNX1, MOGS, MOK, MORN2, MORN4, MOV10, MPHOSPH9, MPPED2, MRNIP, MROH7, MRPL17, MRPL53, MRPL57, MRPS26, MSANTD2, MSI1, MSI2, MSTO1, MSX1, MTCH1, MTCL3, MTG2, MTHFD2L, MTMR7, MTRFR, MTUS2, MUC20, MXD4, MYDGF, MYEF2, MYH15, MYL10, MYO15A, MYO16, MYO3B, MYO7A, MZF1, N4BP2L1, NAA40, NAALAD2, NACAD, NALCN, NALF1, NAT14, NAT16, NAT9, NBEA, NBPF4, NBPF6, NCOR2, NDN, NDUFA7, NEK8, NELFCD, NELL1, NELL2, NENF, NEU1, NEUROD4, NFASC, NGB, NICOL1, NIM1K, NIPAL2, NISCH, NIT1, NKTR, NKX1-1, NKX2-2, NLRP1, NME3, NME7, NME9, NNAT, NOL3, NOL4, NOL4L, NOXA1, NPAS4, NPBWR2, NPDC1, NPHP1, NPHP4, NPIPA1, NPIPA3, NPIPA5, NPRL2, NPTX2, NPW, NR4A2, NRN1L, NRSN1, NSG1, NSMCE3, NSUN6, NSUN7, NT5M, NTN5, NTS, NUCB2, NUDT14, NUDT5, NUMBL, NUP210, NUP58, NUTM2B, NUTM2E, NXF1, NYAP1, NYAP2, OCIAD2, ODAD2, ODAD3, ODC1, OGDHL, OGFOD2, OGFOD3, OR10AD1, OR10G2, OR10G3, OR13C9, OR2L3, OR4A47, OR7A5, OR7C1, ORAI2, OSBP2, OSBPL10, OSCP1, OSGEP, OSTC, OTOG, OTOGL, OTOS, P2RX6, P3H1, P3H4, P4HA3, P4HTM, PABPC1L, PACRG, PAK4, PAN2, PARD6A, PARP6, PAXX, PBX2, PBXIP1, PCBP3, PCED1A, PCLO, PCNX2, PCNX4, PCP4L1, PCSK1, PDE6A, PDXDC1, PDZD7, PEG10, PEG3, PEMT, PEX16, PEX39, PEX6, PGAP1, PGM3, PHC1, PHF1, PHF21B, PHPT1, PICK1, PIERCE1, PIERCE2, PIGP, PIGQ, PILRB, PINLYP, PIP5KL1, PITPNM1, PITX1, PITX2, PJVK, PKD1, PLAG1, PLAGL1, PLD3, PLEKHA6, PLEKHG4B, PLEKHG5, PLET1, PLPP5, PLPPR2, PLPPR4, PLSCR5, PMAIP1, PMVK, PNKP, PNMA8A, PNN, PODXL2, POFUT2, POGZ, POLI, POLL, POLR3A, POMC, POMGNT1, POMT2, PON3, POR, POU1F1, PPFIA3, PPIP5K1, PPM1L, PPOX, PPP1R10, PPP1R16A, PPP1R26, PPP1R37, PPP1R3E, PPP2R2D, PPP6R2, PRDM5, PRELID3B, PRL, PRLHR, PRLR, PRMT6, PROKR1, PROP1, PROSER3, PRPF19, PRPF40B, PRPF8, PRPH2, PRPSAP2, PRR12, PRR14L, PRR29, PRR36, PRR5, PRRG2, PRRT3, PRSS16, PRSS36, PSEN2, PSME2, PSMG4, PSTK, PTCHD4, PTN, PTOV1, PTP4A3, PTPN23, PTPRN, PTPRN2, PUS7L, PUSL1, PVRIG, PWWP3A, PXYLP1, PYCR2, PYCR3, PYGO2, QSOX2, RAB19, RAB24, RAB26, RAB27A, RAB36, RAB3B, RABAC1, RABL2B, RAD54B, RAD9A, RAI1, RALGDS, RALGPS1, RANBP2, RASD1, RAVER1, RAVER2, RAX, RAX2, RBBP8, RBCK1, RBKS, RBM4B, RBP1, RCOR2, RD3, RDH10, REC8, RECQL5, RELL2, REM2, REPIN1, REPS1, RET, RFX1, RGL2, RGPD1, RGPD2, RGPD5, RGS11, RGS16, RHBDD2, RHCE, RHOT2, RHPN1, RIC3, RIIAD1, RIMBP2, RING1, RIPPLY2, RLN2, RMC1, RNF150, RNF183, RNF212, RNF224, RNFT2, RP1L1, RPA3, RPAIN, RPEL1, RPGRIP1L, RPH3AL, RPRM, RPS6KL1, RRP12, RSPH1, RSPH4A, RSPH9, RSRP1, RTBDN, RTEL1, RTN4RL1, RUFY3, RUNDC3A, RUSF1, RWDD4, RXFP3, RXRG, SAMD11, SAMD15, SAMD3, SAMD5, SAPCD1, SARAF, SARM1, SAXO2, SAXO6, SCFD1, SCG2, SCG5, SCGN, SCML4, SCN3A, SCN3B, SCN8A, SCNN1D, SDF2L1, SDHAF2, SDR39U1, SDR42E2, SEC11C, SEC13, SEC16A, SEC16B, SEC22A, SEC23B, SEC24C, SEC31B, SEC61A1, SEC61B, SEC61G, SELENOK, SEMA4F, SERTM1, SEZ6L2, SF3B5, SFT2D2, SFXN2, SGSM1, SGSM2, SGSM3, SH2B1, SH3GLB2, SH3YL1, SHC2, SHISAL2A, SHLD3, SIDT1, SIL1, SIMC1, SINHCAF, SIRAL2, SIRT3, SIX1, SIX2, SIX3, SIX4, SIX6, SKAP1, SKIC2, SKIC8, SKIL, SLC10A4, SLC10A5, SLC16A8, SLC17A6, SLC22A17, SLC24A5, SLC25A25, SLC25A27, SLC25A35, SLC26A11, SLC27A2, SLC2A11, SLC33A1, SLC34A3, SLC35B1, SLC35E2B, SLC35G2, SLC36A4, SLC37A1, SLC38A10, SLC38A12, SLC38A8, SLC39A7, SLC39A9, SLC44A3, SLC44A5, SLC45A1, SLC45A4, SLC46A1, SLC46A3, SLC4A8, SLC66A1, SLC6A17, SLC6A5, SLC7A14, SLC7A4, SLF2, SLIT1, SLX4IP, SMCO4, SMIM1, SMIM18, SMO, SMPD3, SMPD4, SNAPC4, SNRPN, SNTG2, SNURF, SOCS1, SOCS2, SPAG1, SPAG16, SPAG17, SPAG4, SPAG6, SPAG8, SPATA2L, SPATA6L, SPATA7, SPCS1, SPDYE3, SPEF2, SPICE1, SPINT2, SPIRE2, SPRED3, SPSB4, SRA1, SRP19, SRP54, SRPRA, SRPRB, SRSF5, SRSF6, SSBP4, SSC4D, SSC5D, SSTR5, ST6GALNAC5, STAMBPL1, STAT2, STAT4, STK11IP, STK33, STK36, STOX2, STPG2, STRA6, STRBP, STX16, STX18, STX1A, STXBP4, SUCO, SUPT5H, SUPT7L, SUSD4, SVIP, SVOPL, SWI5, SYMPK, SYNE4, SYNGAP1, SYT10, SYT13, SYT14, SYT17, SYT5, SYT7, SYVN1, SZT2, TAC4, TAF6L, TARBP1, TAS1R3, TAS2R10, TAS2R19, TAS2R31, TAS2R5, TBC1D19, TBC1D30, TBC1D32, TBCK, TBX19, TCTA, TCTN1, TCTN2, TDRP, TECPR1, TECTA, TENM3, TENM4, TENT5A, TERF2IP, TEX9, TGFBR3L, THAP2, THAP7, THEM4, THNSL1, THNSL2, THOC1, THRB, TIA1, TIGD1, TIGD4, TIGD5, TIGD7, TIMELESS, TLE4, TMC2, TMC4, TMED1, TMED3, TMED4, TMED8, TMEM106C, TMEM107, TMEM114, TMEM120B, TMEM125, TMEM129, TMEM130, TMEM163, TMEM17, TMEM175, TMEM177, TMEM179, TMEM196, TMEM198, TMEM200C, TMEM201, TMEM208, TMEM214, TMEM216, TMEM231, TMEM234, TMEM244, TMEM25, TMEM259, TMEM260, TMEM263, TMEM39A, TMEM42, TMEM61, TMEM63C, TMEM67, TMEM86B, TMEM8B, TMIE, TMPRSS6, TMPRSS7, TMUB1, TMX4, TNFRSF11A, TNFRSF25, TNK2, TNRC6A, TOX2, TP53BP1, TP53I13, TPH1, TPH2, TPSG1, TRAPPC4, TRAPPC9, TREX1, TRHR, TRIM27, TRIM39, TRIM45, TRIM52, TRIM66, TRMT11, TRMT112, TRMT2A, TRPC1, TRPC3, TRPC4AP, TRPC7, TRRAP, TSC2, TSHB, TSLIG1, TSNAXIP1, TSPAN13, TSPAN17, TSPAN19, TSPAN33, TSPEAR, TSTD1, TTBK1, TTC12, TTC14, TTC21A, TTC23L, TTC24, TTC3, TTC4, TTC5, TTC8, TUB, TUBGCP6, TUSC3, TVP23B, TVP23C, TXNDC15, U2AF1L4, U2AF2, UAP1L1, UBA5, UBA6, UBN2, UBXN11, UBXN6, UCHL1, UCMA, UCN3, UGT2A1, ULK1, ULK3, UNC119B, UNC13A, UNC5D, UNC79, UNC80, UNK, UQCC5, URGCP, USP20, USP30, USP35, USP36, UVSSA, VARS1, VASH2, VDR, VEPH1, VGF, VMAC, VMO1, VN1R1, VOPP1, VPS13C, VPS33A, VPS37C, VPS54, VPS8, VPS9D1, VSTM1, VWA3A, VWA5A, VWA5B1, VWA7, VWDE, WBP1, WDR17, WDR19, WDR25, WDR31, WDR35, WDR37, WDR54, WDR59, WDR5B, WDR6, WDR73, WDR90, WDR97, WDSUB1, WEE2, WFIKKN1, WHRN, WNK2, WRNIP1, XKR7, XRCC1, YIF1A, YIPF2, ZBED8, ZBED8L, ZBTB25, ZBTB49, ZBTB8B, ZBTB9, ZC3H8, ZDBF2, ZDHHC1, ZDHHC11, ZDHHC11B, ZDHHC13, ZDHHC8, ZFHX2, ZFHX4, ZFP14, ZFP37, ZFPM1, ZFR2, ZFTRAF1, ZFYVE27, ZGLP1, ZKSCAN7, ZMIZ2, ZMYM6, ZMYND8, ZNF10, ZNF132, ZNF133, ZNF135, ZNF140, ZNF154, ZNF165, ZNF177, ZNF189, ZNF19, ZNF208, ZNF211, ZNF222, ZNF226, ZNF23, ZNF233, ZNF239, ZNF248, ZNF283, ZNF287, ZNF324, ZNF331, ZNF334, ZNF37A, ZNF396, ZNF404, ZNF417, ZNF419, ZNF432, ZNF439, ZNF441, ZNF446, ZNF454, ZNF483, ZNF491, ZNF497, ZNF512B, ZNF513, ZNF516, ZNF540, ZNF544, ZNF550, ZNF551, ZNF559, ZNF571, ZNF576, ZNF580, ZNF582, ZNF585A, ZNF585B, ZNF587, ZNF594, ZNF599, ZNF605, ZNF606, ZNF607, ZNF620, ZNF648, ZNF660, ZNF667, ZNF671, ZNF687, ZNF692, ZNF713, ZNF717, ZNF732, ZNF74, ZNF76, ZNF772, ZNF780B, ZNF789, ZNF793, ZNF814, ZNF821, ZNF827, ZNF83, ZNF837, ZNF84, ZNF841, ZNF843, ZNF860, ZNF875, ZP1, ZRANB2, ZSCAN1, ZSCAN18, ZSCAN22, ZSWIM2, ZSWIM5, ZSWIM7, ZSWIM8
Column: 41467_2020_20087_MOESM11_ESM.xlsx-Supplementary_Data_8B-FinucaneSEG_Pituitary
Caption: S-LDSC. We determined that the non-coding annotations retained the bulk of the overall signals (**8**)  Supplementary Dataset 8

Paper: PMC7721881 (part 27 of 81)
